Gene lists read by software from the paper's tables and supplementary files (Rummagene). Names were converted to human gene symbols, whatever the organism studied; row order is not kept.

Genes (16): ACTB ARNT CAT CYP1A1 CYP1A2 CYP1B1 GAPDH GPX2 GPX7 GSR GSTA2 HMOX1 HSPA1A NQO1 PRDX1 SOD1
Column: main.nxml--Gene
Caption: at week 12 of the experiment (32 wk of layers age) are shown in **Table 6**  Relative gene expression of Nrf2 pathway and Heat Shock Response related genes in layer ovaries at 12th week (32 wk old layers) of the experimentGenes (32 wk old layers)Nrf2KEAP1CATSOD1GPX2GPX7GSRPRDX1HMOX1Heat shock responseHSP70HSP90

Genes (6): ARNT CYP1A1 CYP1A2 CYP1B1 GSTA2 NQO1
Column: main.nxml--AhR_pathway

Genes (9): CAT GPX2 GPX7 GSR HMOX1 HSPA1A KEAP1 PRDX1 SOD1
Column: main.nxml--Nrf2_pathway

Paper: PMC9932107
